Paper: PMC7645798
Source: Rummagene, which extracts columns of genes from supplementary tables. Genes are given as human symbols even where the study used another organism, and not in the table's order.

Column: 41598_2020_76200_MOESM1_ESM.docx-0-Gene_s
Caption: were statistically stable and better discriminated than expected by pure chance (Fig. 3A-C, Tables **S2**)  Supplementary Information
Genes (9): AKT1, DNMT1, H3-3A, IL6, MAPK8, MAPK9, MTHFR, SDC2, TP53

Column: 41598_2020_76200_MOESM1_ESM.docx-1-hgnc_symbol
Caption: were statistically stable and better discriminated than expected by pure chance (Fig. 3A-C, Tables **S2**)  Supplementary Information
Genes (27): AKT1, APOE, BCL2, CASP3, CD33, CDK5, CRH, CYCS, DNMT1, DYRK1A, GDNF, GSK3B, H3-3A, IL18, IL6, MAPK8, MAPK9, MAPT, MTHFR, NLRP3, PICALM, PRKACA, SDC2, SNCA, TOMM40, TP53, UCN
